Source: Rummagene, which extracts columns of genes from supplementary tables. Genes are given as human symbols even where the study used another organism, and not in the table's order.

Genes (47): ALOX5, AREG, CCL2, CCR5, CCR6, CTLA4, CXCL10, CXCL8, CXCR1, CXCR3, ELANE, F3, FASLG, FASN, GPBAR1, ICAM1, IFNG, IL10, IL17A, IL1R1, IL1RN, IL20, IL21, IL25, IL2RA, IL2RB, ITGA4, ITGB2, LAMP2, LTA, LZTR1, MMP9, MON2, MPO, NLRC4, NLRP3, NOD2, PTPN22, RBP3, SAG, SELE, SLC22A4, SLCO1B3, SPP1, TLR4, TNF, TNFRSF1A
Column: ceg-13-467.nxml--Genes
Caption: immune modulators, further arguing for an immune basis in the extra-intestinal presentations of IBD (**Table 1**)  Genes Overlapping in IBD (UC and CD) and Its Extra-Intestinal Manifestations (Uveitis, Arthritis, Primary Sclerosing Cholangitis and Skin Manifestations – Pyoderma Gangrenosum); with the Individual Gene, Specific Disease Processes, and Gene Function ListedIL17ANOD2TNFCCR6CXCL81L1BNLRP3MPOIL1RNITGB2PTPN22MMP9ICAM1GPBAR1ITGA4F3SELESPP1IL1R1ELANEIL20IL21IL2RASAGIFNGCXCR3CXCL10CTLA4CCL2LTAIL10CCR5RBP3CXCR1FASLGTNFRSF1ATLR4IL2RBNLRC4SLC22A4AREGIL25MON2FASNLZTR1LAMP2ALOX5SLCO1B3

Paper: PMC7585167
